Paper: PMC9044796 (part 1 of 2)
Source: Rummagene, which extracts columns of genes from supplementary tables. Genes are given as human symbols even where the study used another organism, and not in the table's order.

Column: 13048_2022_986_MOESM5_ESM.xlsx-PPI-node1
Caption: NOD-like receptor signaling pathway and ubiquitin mediated proteolysis pathway (Fig. 3D and Supplementary Table **5**)  Additional file 5: Supplementary Table 5. GO,KEGG_and_PPI_analysis
Genes (31): ABI1, ANXA7, APOL1, BCL10, BIRC2, CLINT1, CTTN, EBAG9, ELOC, ERP44, ETF1, FAM120A, FEN1, GSDMD, GSPT1, IMPA1, IRF2, LAPTM4B, MTDH, NFKB1, NFKB2, OSGIN2, PICALM, PTDSS1, RAB11A, RPL7, SPCS2, TPD52, UBR5, VDAC1, WWP1

Column: 13048_2022_986_MOESM5_ESM.xlsx-PPI-node2
Caption: NOD-like receptor signaling pathway and ubiquitin mediated proteolysis pathway (Fig. 3D and Supplementary Table **5**)  Additional file 5: Supplementary Table 5. GO,KEGG_and_PPI_analysis
Genes (35): ABI1, ADAM10, APOL1, BCL10, CANX, CTTN, ERP44, ETF1, GSPT1, IQGAP1, LAPTM4B, NBN, NFKB1, NFKB2, NUDCD1, PABPC3, PICALM, PMAIP1, POLR2K, PSMA4, PTK2, RAB11A, RAD21, RIPK2, RPL7, SAT1, SPCS2, TMEM70, TPD52, TRAM1, UBE2W, USP8, WWP1, YWHAZ, ZFAND1

Column: 13048_2022_986_MOESM4_ESM.xlsx-list_of_genes_co-expressed_with-ID; 13048_2022_986_MOESM4_ESM.xlsx-GSE30161-ID
Caption: in serous ovarian cancer patients treated with Taxol were analyzed. In the TCGA-OV dataset, 3**4**  Additional file 4: Supplementary Table 4. Genes_co-expressed_with_RIPK2
Genes (1809): A2M, AAGAB, ABCA2, ABCA3, ABCB11, ABCB5, ABCB8, ABCC1, ABCF1, ABCF3, ABCG4, ABI1, ABRAXAS2, ACAA2, ACAP1, ACHE, ACOT11, ACOT8, ACSL3, ACTA1, ACTL6B, ACTN2, ACTN3, ACTR2, ADAM10, ADAM12, ADAM2, ADAMTS15, ADAMTSL1, ADAMTSL2, ADARB1, ADAT3, ADCY3, ADCY6, ADCY8, ADD1, ADD2, ADGRF4, ADNP, ADORA1, ADRA1A, ADRA1D, ADRA2B, ADRB3, AFAP1L1, AFF1, AFF3, AFG3L2, AFP, AGAP2, AGBL1, AGL, AHSG, AIMP2, AJAP1, AKAP11, AKAP7, AKR1C4, AKR1E2, ALAS2, ALDH1A2, ALDOB, ALG8, ALOX12B, ALOX15, ALPG, ALX1, ALX3, AMBP, AMD1, AMER2, AMHR2, AMOTL2, AMPD1, ANAPC13, ANGPT1, ANK1, ANKMY2, ANKRD12, ANKRD30B, ANKRD46, ANKRD7, ANP32A, ANP32B, ANP32E, ANXA10, ANXA2, ANXA4, ANXA5, ANXA7, AP1B1, AP1S3, AP3S1, AP4S1, APBA1, APBB1, APC2, APCS, APELA, API5, APLP2, APOF, ARAP1, ARF3, ARF4, ARF6, ARFRP1, ARG1, ARHGAP42, ARHGAP6, ARHGDIB, ARHGEF10, ARIH1, ARK2C, ARL1, ARL6IP5, ARNT2, ARPC3, ARPP21, ARSD, ARVCF, ASB10, ASB15, ASCL1, ASCL2, ASGR1, ASIC5, ASMT, ASMTL, ASPG, ASZ1, ATF2, ATG10, ATP12A, ATP13A3, ATP13A4, ATP1B3, ATP2A2, ATP2B4, ATP4A, ATP5F1A, ATP5F1C, ATP5F1D, ATP5MC2, ATP5MC3, ATP5ME, ATP5MG, ATP5MJ, ATP5PB, ATP5PF, ATP5PO, ATP6AP2, ATP6V1A, ATP6V1D, ATP6V1E1, ATR, ATXN10, ATXN2L, ATXN3, AURKA, AVPR1A, AVPR1B, AVPR2, AWAT1, B3GNT6, B4GALNT2, BAAT, BABAM2, BAG5, BAGE, BANF1, BATF, BAZ2A, BCAS1, BCAS2, BCL10, BDNF, BEND6, BEST2, BEST3, BID, BIRC2, BLK, BLTP1, BLZF1, BMP3, BMP7, BNIP2, BPIFB6, BRDT, BRINP1, BRME1, BRSK1, BTG2, BTK, BTN2A1, C11orf58, C11orf87, C1orf53, C20orf202, C22orf31, C5, C5orf24, C5orf47, C8orf74, C9, CA12, CABIN1, CABP1, CABP2, CACNA1B, CACNA1C, CACNA1E, CACNA1F, CACNA1G, CACNA1H, CACNA1I, CACNG1, CACNG5, CACYBP, CALCA, CALCR, CALR3, CAMKK1, CAMP, CAMSAP2, CAND1, CANX, CAP1, CAPN11, CAPN7, CAPNS1, CAPRIN1, CAPZA1, CAPZA2, CARD11, CARTPT, CASP12, CAST, CATSPER1, CATSPERB, CAV3, CBLN1, CBX1, CBX3, CCDC141, CCDC172, CCDC178, CCDC185, CCDC198, CCDC27, CCDC40, CCDC9, CCIN, CCL16, CCL17, CCL22, CCL25, CCL7, CCNF, CCNG2, CCNH, CCRL2, CCT8, CD164, CD180, CD1A, CD1E, CD209, CD2AP, CD300C, CD300LB, CD36, CD46, CD70, CD82, CD86, CDH24, CDH4, CDH7, CDH8, CDH9, CDIPT, CDK2AP1, CDK5R2, CDKN2C, CDKN2D, CDT1, CDV3, CDX2, CEACAM1, CEACAM3, CEACAM4, CEACAM7, CEBPB, CEBPZ, CELA2B, CELF3, CELSR3, CEP68, CES5A, CETN3, CFAP251, CFB, CFHR3, CFHR4, CFP, CGGBP1, CHAF1B, CHD2, CHDH, CHERP, CHGB, CHMP2B, CHP2, CHRD, CHRM3, CHRNA2, CHRNA4, CHRNB2, CHRNB3, CHRND, CHSY1, CIB2, CITED1, CKM, CKS2, CLC, CLCN1, CLCN7, CLDN14, CLDN5, CLDN6, CLEC10A, CLEC4D, CLEC4M, CLIC4, CLINT1, CLIP2, CLNS1A, CLPS, CLPX, CLTC, CNBP, CNGB1, CNKSR2, CNN3, CNOT4, COL13A1, COL17A1, COL6A2, COL7A1, COP1, COPB1, COPB2, COPS5, CORO6, COX4I1, COX5A, COX5B, COX6A1, COX6C, COX7A1, COX7A2, COX7A2L, COX7C, CPB1, CPN1, CPNE3, CPNE6, CR1, CRACR2A, CRAT, CREG1, CRH, CRHR1, CRP, CRYAA, CRYBA1, CRYBB3, CRYGC, CRYGD, CRYM, CSE1L, CSF3, CSF3R, CSMD2, CSN1S1, CSNK1A1, CSNK2B, CST1, CST2, CST9, CSTB, CTAG2, CTIF, CTNNA2, CTNNA3, CTNNB1, CTSB, CTTN, CTU2, CUL5, CYB561D2, CYCS, CYFIP1, CYP11B1, CYP1A1, CYP26A1, CYP2A13, CYP2A6, CYP2R1, CYP4F12, CYP4F8, CYTH4, DAD1, DAO, DAP3, DARS1, DAZAP2, DCAF4L2, DCC, DCD, DCK, DCX, DDAH1, DDC, DDO, DDX3Y, DDX46, DDX50, DDX6, DEFB119, DEK, DENND10, DGKG, DGKI, DGKQ, DGKZ, DGUOK, DHRS12, DHRS2, DHX38, DIMT1, DIO1, DIO3, DKK4, DLD, DLG1, DLGAP2, DMTF1, DMXL2, DNAH9, DNAJA1, DNAJB6, DNAJC13, DNAJC3, DNAJC4, DNASE1L2, DNM2, DNPH1, DNTTIP2, DOC2B, DPEP1, DPF1, DPM1, DPYS, DRD2, DRD4, DRG1, DRG2, DSG1, DSG3, DUSP9, DUT, DUX1, DYDC1, DYNC1I2, DYNLL1, DYNLT1, DYRK1A, E2F4, EBAG9, EBF2, ECE1, ECE2, EDDM3A, EDIL3, EDN3, EEF2, EFCAB14, EFCAB5, EFNA3, EFNB1, EFR3A, EGF, EGR4, EHBP1L1, EIF1, EIF1AX, EIF1AY, EIF1B, EIF3E, EIF3F, EIF3H, EIF3M, EIF4E, EIF4G2, ELAVL3, ELAVL4, ELK1, ELOC, EMILIN1, ENTPD2, EPCAM, EPHA1, EPHA6, EPHA7, EPOR, EPPK1, ERCC3, EREG, ERP44, ESD, ESX1, ESYT2, ETF1, ETV4, EVC, EVX1, EWSR1, EXD3, EXOC3L1, EXOG, EXOSC10, EXTL1, EXTL3, EZH2, F10, F11, F13B, F2, F2RL3, FAAH, FABP2, FABP5, FAH, FAIM2, FAM120A, FAM170B, FAM229A, FAM3C, FAM43B, FAM8A1, FAM9A, FAS, FAT2, FBXL5, FBXO11, FBXO28, FCER1A, FCHSD2, FCN2, FCN3, FDFT1, FEN1, FERD3L, FEV, FEZ2, FGA, FGB, FGF18, FGF2, FGF4, FGF8, FGL1, FHL2, FHL5, FKBP6, FKBP8, FKBP9, FLCN, FLRT1, FMN2, FMR1NB, FNTA, FOXA2, FOXE1, FOXG1, FOXI1, FOXO1, FOXO4, FPR1, FPR2, FTO, FUBP1, FUT5, FUT7, FXR2, FXYD2, FZD6, GAA, GABBR2, GABPB1, GABRA3, GABRB1, GABRB3, GABRD, GADD45GIP1, GADL1, GALNT3, GAPDHS, GARIN4, GARIN5B, GAS2L2, GATA1, GC, GCA, GCAT, GCHFR, GCKR, GDF5, GDI2, GDPD1, GFI1, GFI1B, GFRA2, GGPS1, GH2, GJA8, GJB1, GJC2, GLI1, GLO1, GLP1R, GLRX3, GNA15, GNAI3, GNAT1, GNB1, GNB3, GNG10, GNG5, GNPAT, GNRH2, GOLGA2, GOLGA6L6, GPC1, GPD1, GPER1, GPHB5, GPLD1, GPR135, GPR162, GPR26, GPR31, GPR45, GPR50, GPR68, GPR78, GPT, GPX5, GRAP, GRAP2, GREB1, GREP1, GRIA1, GRIK3, GRIN1, GRIN2B, GRK1, GRM1, GRM4, GRM5, GRPEL1, GSK3A, GSPT1, GTF2A2, GTF2H1, GTF2I, GTF3A, GTF3C1, GTPBP1, GUCA1A, GUCY2F, GYG1, GYPA, GYPB, GZMM, H1-8, H4C7, H6PD, HACD1, HADHA, HADHB, HAP1, HAPSTR1, HAS1, HAT1, HBD, HCFC1, HCN2, HCN4, HDAC2, HDGF, HERPUD2, HIC2, HIF1A, HIPK1, HIPK3, HIRA, HLA-DOB, HLA-DPA1, HLCS, HMGA1, HMGB1, HMGB2, HMGN3, HMGN4, HMGXB3, HMX1, HNF1A, HNF1B, HNF4G, HNRNPD, HNRNPH1, HNRNPK, HNRNPR, HOXA3, HOXB13, HOXC11, HOXC12, HOXC5, HOXD13, HOXD9, HPCA, HRH3, HS3ST1, HS6ST2, HS6ST3, HSD11B1, HSD11B1L, HSF1, HSF4, HSPA4L, HSPA9, HSPB2, HSPB3, HSPD1, HSPE1, HSPH1, HTN3, HTR1B, HTR1D, HTR2A, HTR2C, HTR4, HTR6, HTR7, HTT, HUS1B, HUWE1, HYAL2, HYCC2, IARS1, IBSP, IDO1, IDO2, IFNA10, IFNA2, IFNL2, IFNW1, IFT56, IFT80, IGFN1, IGH, IGLL1, IL12RB1, IL17A, IL18RAP, IL1RN, IL2, IL3RA, IL5, IMMT, IMPA1, INHA, INSL4, INSM1, IP6K1, IPO5, IPO7, IQCC, IQCH, IQGAP1, IQSEC3, IRAG2, IRAK2, IRF2, IRF8, IRS4, ISCA1, ITCH, ITGAV, ITGB1, ITGB7, ITIH1, ITPKA, ITSN2, JAG1, JMJD6, KARS1, KAT6A, KAT7, KCNA1, KCNA10, KCNA4, KCNC4, KCNG1, KCNG2, KCNH6, KCNJ5, KCNK3, KCNQ2, KCTD17, KDELR2, KDM4B, KDSR, KHK, KIF19, KIF1B, KIF26B, KIF6, KIFBP, KIFC3, KIR2DS5, KISS1, KIT, KLHL29, KLHL34, KLK3, KLK6, KMO, KMT2B, KMT5C, KNCN, KNG1, KPNA6, KPNB1, KRIT1, KRT10, KRT13, KRT15, KRT2, KRT31, KRT79, KRT83, KRT85, KRT9, KY, KYAT1, LAIR2, LAMA2, LAMP1, LAPTM4A, LAPTM4B, LARP1, LCE2B, LCN1, LCN8, LDB1, LDHAL6A, LDHB, LDHC, LDLRAD4, LEPROT, LGALS2, LGALS4, LHX5, LHX9, LILRA1, LILRA2, LILRA3, LILRA4, LILRA6, LILRB4, LILRB5, LIMS1, LMAN2, LMF2, LMX1B, LOXL2, LPCAT3, LPP, LRIT1, LRPPRC, LRRC47, LRRC59, LRRC66, LSM3, LTA, LTBP4, LTK, LYL1, LYPD3, LYPLA1, MAB21L3, MACROH2A1, MAFG, MAGEA12, MAGEA8, MAGEB4, MAGED1, MAGT1, MALT1, MAML3, MAOA, MAP3K10, MAPK12, MAPK1IP1L, MAPK4, MAPK8IP2, MAPRE3, MARK2, MASP1, MAT2A, MATK, MATN4, MAU2, MBD3L1, MC1R, MCF2, MCFD2, MCM5, MCRS1, MDC1, MDFI, MDH1, MDH2, ME1, MEF2A, METTL6, METTL8, MFNG, MFSD2A, MGAT3, MIA, MICAL2, MICU2, MID1, MKRN1, MLF1, MLN, MMD2, MMP17, MMP24, MMP25, MMP8, MMP9, MNT, MOAP1, MOBP, MOG, MOGAT2, MOGS, MON1B, MORC3, MORF4L2, MPPED1, MRC2, MRFAP1L1, MRGPRX4, MRPL19, MRPL3, MRPL33, MRPL57, MRPS12, MS4A2, MSC, MTDH, MTG1, MTHFD2, MTIF2, MTX2, MVD, MVK, MYBL2, MYBPC3, MYBPH, MYC, MYCBPAP, MYCN, MYH1, MYH13, MYL11, MYL3, MYO1A, MYO5B, MYOD1, MYOG, MYRFL, N4BP2L2, NAALADL1, NAB1, NALCN, NANOS2, NARS1, NAT2, NATD1, NAV2, NCAN, NCK2, NCKAP1, NCKAP5L, NCOA2, NCOA4, NCOR1, NCR1, NCR3, NDRG1, NDST4, NDUFA5, NDUFAB1, NDUFB1, NDUFB3, NDUFB5, NDUFB8, NDUFS3, NDUFS4, NECTIN2, NEFM, NEU1, NEURL1, NEUROD2, NEUROG3, NF1, NFATC1, NFATC3, NFKBID, NGF, NGFR, NHERF2, NHERF4, NHLRC4, NIBAN3, NIPA2, NIPAL3, NIPBL, NKX2-5, NKX2-8, NKX3-1, NLGN4Y, NLRP14, NLRP5, NLRP8, NMB, NMBR, NME3, NOL4L, NOS1, NOS2, NOTCH2, NPAS1, NPC2, NPFF, NPHP1, NPHS1, NPM1, NPPA, NPRL2, NPTN, NR0B2, NR2C2, NR2E1, NR5A1, NR6A1, NRAS, NRG1, NRL, NRXN2, NT5C, NT5DC2, NTRK1, NTRK2, NUCLEOLIN, NUDCD2, NUDT3, NUP153, NUTM1, OASL, OAT, OAZ1, OGDH, OGFR, OPA1, OPN1SW, OPRD1, OPRK1, OR10A5, OR10D3, OR1J2, OR1J4, OR2H1, OR5K1, OR8D1, ORM1, OTOGL, P2RX3, P2RX6, P3H3, PABPC3, PACS2, PAFAH1B1, PAK2, PAK5, PAPOLA, PAPSS2, PARD3B, PARD6A, PARK7, PAX3, PAX9, PAXIP1, PBX1, PCBP3, PCCA, PCDH1, PCDH10, PCDH11X, PCDH9, PCDHA2, PCDHA5, PCDHA9, PCDHGA1, PCF11, PCGF2, PCMT1, PCNP, PCSK2, PCSK6, PCYT1B, PCYT2, PDCD1, PDE1B, PDE4A, PDE6H, PDGFB, PDGFRB, PDIA2, PDIA6, PDX1, PDXK, PDYN, PEBP1, PEX11B, PEX3, PFKFB2, PFKFB4, PGAM1, PGAM2, PGLYRP3, PGM2L1, PGPEP1, PHC3, PHF2, PHLDA2, PHTF2, PHYH, PHYHIP, PI4K2A, PIANP, PICALM, PICK1, PIGF, PIGQ, PIK3C2A, PIK3CB, PIK3R2, PIP, PITX3, PKP4, PLA2G4C, PLCH2, PLD2, PLK1, PLK3, PLPBP, PLPPR1, PLXNB3, PMEL, PMM1, PNISR, PNKD, PNLIPRP1, PNMT, PNPLA1, PNPLA2, POLD1, POLD4, POLDIP3, POLK, POLR2G, POLR2K, POLRMT, POM121L12, POMC, POP5, POP7, POU2AF2, POU2F2, POU3F1, POU3F4, POU6F1, PPARD, PPIC, PPIL2, PPM1E, PPP1CB, PPP1CC, PPP1R11, PPP1R12A, PPP1R8, PPP2R5A, PPP2R5B, PPP2R5E, PPP4R3C, PPP6C, PPT1, PQBP1, PRB3, PRCD, PRCP, PRDM2, PRDX3, PRDX5, PRF1, PRLR, PRMT1, PROC, PROM2, PROX1, PRP4K, PRR16, PRR22, PRR35, PRRC2A, PRRC2C, PRTN3, PSCA, PSD, PSG2, PSG9, PSMA1, PSMA3, PSMA4, PSMB4, PSMC2, PSMD1, PSMD14, PSTPIP1, PTAFR, PTBP3, PTCRA, PTDSS1, PTGER3, PTGES, PTGES3, PTHLH, PTK2, PTK6, PTP4A2, PTPN11, PTPN12, PTPN7, PTPRG, PTPRH, PTPRR, PTTG1IP, PURA, PYCR1, PYY, QKI, RAB11A, RAB1A, RAB27B, RAB3IP, RAB6B, RAB7A, RAC1, RAC3, RAD21, RAD23B, RAD51C, RAD51D, RAE1, RAET1E, RAI14, RALBP1, RAMP1, RANBP1, RANBP3, RANBP9, RANGAP1, RAP1A, RAP1B, RARG, RAX, RAX2, RB1CC1, RBM12, RBM3, RBMXL2, RBPJ, RCBTB1, RCN2, RECQL4, REDIC1, REEP2, REEP5, REG1B, REL, RELL2, REM1, RET, RFPL2, RFX2, RFX4, RFXANK, RGL1, RGS14, RGS6, RGS7, RGS9, RGSL1, RHAG, RHBDL1, RHO, RHOA, RHOD, RHOQ, RIMS1, RIN1, RIPK2, RLBP1, RND1, RNF11, RNF139, RNF207, RNF6, RNFT2, RO60, ROM1, RPIA, RPL12, RPL22, RPL23A, RPL27, RPL30, RPL32, RPL36AL, RPL37, RPL37A, RPL39, RPL3L, RPL6, RPL7, RPL9, RPS10, RPS21, RPS25, RPS27A, RPS29, RRAGA, RRP9, RSRC1, RSU1, RTCA, RTEL1, RTP1, RYBP, S1PR2, S1PR4, SACK1C, SACM1L, SAMD14, SAP18, SAP30, SAR1A, SARAF, SARDH, SBF1, SCAF11, SCARA5, SCARB2, SCART1, SCGN, SCN10A, SCN2B, SCN4A, SCNN1D, SCNN1G, SCRIB, SDCBP, SDHD, SDS, SEC11A, SEC14L2, SEC14L5, SEC24B, SEC63, SELPLG, SEMA3B, SEMA3F, SEMA6C, SEMA7A, SENP6, SEPHS2, SERBP1, SERINC1, SERINC3, SERINC5, SERPINA12, SERPINA6, SERPINB13, SERPINF2, SET, SETD2, SEZ6L, SF3B1, SFRP5, SFTPB, SFTPC, SGK1, SGSM3, SH3GLB1, SHC3, SHH, SHOC2, SI, SIGLEC8, SIK3, SIPA1, SIVA1, SIX1, SIX6, SLC10A7, SLC12A3, SLC12A4, SLC13A2, SLC13A3, SLC16A1, SLC17A2, SLC17A7, SLC17A8, SLC18A3, SLC1A6, SLC22A1, SLC22A14, SLC22A2, SLC22A24, SLC22A6, SLC25A13, SLC25A17, SLC25A3, SLC25A48, SLC2A4, SLC34A1, SLC34A3, SLC35G3, SLC38A3, SLC39A8, SLC3A2, SLC43A1, SLC4A1, SLC5A12, SLC5A2, SLC6A1, SLC6A11, SLC6A13, SLC6A3, SLC6A4, SLC6A7, SLC9A3, SLIT1, SMAD2, SMG5, SMNDC1, SMTN, SNAI3, SNAP23, SNAPC2, SNAPC5, SNPH, SNRNP27, SNRPA1, SNRPG, SNTB2, SNW1, SNX17, SNX4, SOAT2, SOCS1, SOCS5, SOD1, SOD2, SOFU1, SORBS2, SORL1, SOX1, SOX21, SPAG6, SPAG9, SPAM1, SPARCL1, SPATA21, SPATA6L, SPCS2, SPG11, SPOCK3, SPTB, SPTLC1, SRD5A2, SRGN, SRI, SRP14, SRP9, SRRM1, SRSF11, SRSF3, SRSF7, SSB, SSBP1, SSR1, SSTR3, ST3GAL2, ST3GAL3, ST3GAL4, ST8SIA1, STAMBP, STAR, STARD3, STARD7, STARD8, STAU1, STH, STK11, STK24, STK3, STKLD1, STMN2, STRIP2, STX2, STX6, STX7, STXBP3, SUB1, SUCLG2, SULT2A1, SUMO1, SUN1, SUN2, SUPT6H, SUZ12, SV2B, SVOP, SYCE1, SYNGR4, SYPL1, SYT5, SYT7, SYT9, SYTL5, TAAR8, TAB2, TACR3, TADA3, TAF10, TAGLN3, TAL1, TARDBP, TAS1R1, TAX1BP1, TBC1D5, TBCA, TBKBP1, TBL1Y, TBL2, TBX2, TBX5, TBX6, TBXA2R, TBXT, TCAP, TCEAL4, TCEANC, TCF15, TCF21, TCL1B, TCP11L1, TDG, TDP2, TEF, TELO2, TENM1, TERT, TESK1, TET3, TEX28, TFAP2B, TFDP1, TFIP11, TFR2, TFRC, TGFB1, TGM1, TGM5, TGOLN2, THOP1, TIGD4, TIPRL, TIRAP, TJP1, TJP2, TK2, TLK1, TLN2, TLR4, TLX2, TM2D1, TM2D3, TM4SF1, TM4SF4, TM4SF5, TM9SF2, TMBIM6, TMC2, TMED10, TMED2, TMEM123, TMEM131, TMEM132B, TMEM151B, TMEM190, TMEM196, TMEM232, TMEM235, TMEM59, TMEM63A, TMEM8B, TMIE, TNFRSF10D, TNFRSF13B, TNFRSF8, TNFSF11, TNKS, TNNI1, TNNI2, TNNT2, TNR, TNRC18, TOMM20, TOMM40, TOMM70, TONSL, TOP2B, TOPBP1, TOX, TP53TG5, TP63, TP73, TPD52, TPH2, TPM4, TPST2, TRA2A, TRA2B, TRAF2, TRAM1, TREH, TRIM10, TRIM15, TRIM50, TRIML1, TRIML2, TRNT1, TRPC4AP, TRPM2, TRPM3, TRPV5, TRPV6, TSC22D2, TSC22D4, TSLIG3B, TSNAX, TSPAN3, TSSK3, TTLL10, TTLL5, TTR, TUBA4B, TUBB, TUBB1, TWF1, TWF2, TXNDC2, TXNDC8, TXNDC9, TXNL1, TXNRD2, UBA2, UBA3, UBB, UBE2B, UBE2D2, UBE2E1, UBE2E3, UBE2G1, UBE2I, UBE2K, UBE2U, UBE4A, UBL3, UBR4, UBR5, UBXN2B, UBXN7, UCHL3, UCN, UGDH, UMODL1, UNC119, UNG, UPF2, UPK3A, UQCR11, UQCRB, UQCRFS1, UROC1, USF2, USP33, USP4, USP5, USP8, UTF1, VAMP3, VAPA, VAV1, VCL, VDAC1, VDAC2, VDAC3, VENTX, VGLL1, VGLL4, VIPR2, VPS16, VPS35L, VRK2, VWA3B, VWA5B2, WAS, WASL, WDR62, WDR82, WDR88, WFDC10B, WHR1, WIF1, WNT10B, WNT2B, WNT8B, WSB2, WSCD2, WTAP, WWP1, XPNPEP2, XPO1, XPOT, XRCC1, YIPF6, YME1L1, YTHDC1, YTHDF3, YWHAB, YWHAE, YWHAZ, ZBP1, ZBTB7B, ZC3H15, ZFHX2, ZFP36L1, ZFR, ZMIZ1, ZMYM2, ZNF17, ZNF174, ZNF202, ZNF222, ZNF391, ZNF426, ZNF555, ZNF560, ZNF646, ZNF709, ZNF789, ZNF80, ZNF844, ZSCAN5A, ZSCAN9

Column: 13048_2022_986_MOESM4_ESM.xlsx-GSE63885-ID
Caption: in serous ovarian cancer patients treated with Taxol were analyzed. In the TCGA-OV dataset, 3**4**  Additional file 4: Supplementary Table 4. Genes_co-expressed_with_RIPK2
Genes (18): APOL1, CACNA2D2, FAS, FBN3, LACTB2, LYN, MTFR1, NAMPT, NFKB1, OSGIN2, PDZK1IP1, RAB27A, RIDA, RIPK2, STON2, TMED5, TMEM221, TMEM70

Column: 13048_2022_986_MOESM4_ESM.xlsx-GSE32063-ID
Caption: in serous ovarian cancer patients treated with Taxol were analyzed. In the TCGA-OV dataset, 3**4**  Additional file 4: Supplementary Table 4. Genes_co-expressed_with_RIPK2
Genes (80): ABHD1, ADGRB2, AIMP1, ALDH3A1, AMER1, ANO2, AP3B2, APOL1, APOL2, AVPI1, BTG1, CA13, CCDC40, CCDC87, CISD2, CLEC10A, CYRIB, DXO, DYNC2H1, ELL3, ELOC, EMC2, ERO1A, ETHE1, EXOC6, EYA2, FBXO44, GJC2, GLUD1, GRAMD2B, GSDMD, H2AC11, H2AC15, H2AJ, HELLS, KIF1B, LRRCC1, MAGED2, MAMLD1, MAPT, MED10, MRPL13, MRPS28, MTHFR, NACAD, NBN, NFKB1, NFKB2, NR1I2, NUDCD1, OBSL1, OSGIN2, PAIP1, PCNX2, PEX2, PMAIP1, PNMA3, PNMA5, PTGS2, RFX3, RIPK2, RPL7, SAT1, SLC25A27, SLC47A2, SLC7A8, SLK, SPCS3, SRCAP, TCFL5, THAP10, TMEM70, UBE2W, ZBED3, ZBTB48, ZFAND1, ZFP36, ZNF30, ZNF334, ZNF780B

Column: 13048_2022_986_MOESM1_ESM.xlsx-intersection-ID
Caption: “GEOquery”. The study characteristics and sizes of the selected datasets are described in Table **1**  Additional file 1: Supplementary Table 1. DEGs_of_4_datasets
Genes (102): ACADM, ALAS1, ALKBH5, ANK3, ANKRD13A, AVEN, BACC1, BCKDHB, CA12, CAMK2G, CITED2, CNKSR3, COL4A1, COL4A2, COL6A1, CROT, CRYZ, CTSB, CYP2J2, DPY19L1, DSN1, ELP3, FARP1, FBLIM1, FCER1G, FOXA2, FSCN1, FZD5, GABBR1, GATM, GFUS, GGH, GOLGA3, GOLPH3L, HDAC9, HEBP2, HEXB, HIBADH, HK1, HLTF, HOXA10, HOXB5, HOXB7, HSD17B14, HTATIP2, IARS2, IFITM1, INTS10, ISG15, JUNB, KCNMB4, KRAS, LRRC14, MCCC1, MGST1, MMP15, MRPS27, MYLIP, NCOA3, NFIA, NME4, OSBPL8, P2RX4, PARD6A, PDLIM2, PDXDC1, PEPD, PIGK, PKD2, PLCG2, PPP1R16A, PPP3CC, PRKCA, PROS1, PTDSS2, RASSF7, RGS5, RHOBTB3, RHOU, RIPK2, SAMD12, SASH1, SDHAF3, SEPSECS, SHROOM2, SLC27A2, SNCA, SOS1, STAT3, STK26, TAGLN2, TESC, TJP2, TP53INP2, TRIB2, TSC22D3, TYW2, UBE4B, USP13, WASHC5, WWOX, ZNF653

Column: 13048_2022_986_MOESM1_ESM.xlsx-up_bind-ID
Caption: “GEOquery”. The study characteristics and sizes of the selected datasets are described in Table **1**  Additional file 1: Supplementary Table 1. DEGs_of_4_datasets
Genes (216): AASS, ABCB6, ACADM, ACO1, ADAM17, ADRB2, ADSS2, AFG2B, AIRIM, AJUBA, ALAS1, ANKRD33B, ANXA5, AP4B1, APMAP, APOLD1, ARFGEF3, ARHGEF26, ARHGEF37, ASB1, ATF3, ATG4A, ATP23, BCKDHB, BCL10, BEX1, BLMH, BMP4, C19orf38, C5, C9orf43, C9orf85, CA2, CCNB1IP1, CD36, CD44, CDC23, CDC7, CDH2, CEP85, CHCHD3, CISD1, CLINT1, CMPK1, CNKSR3, CPA4, CPD, CTPS2, CYB5A, CYB5R2, CYP1A1, CYP2J2, DCBLD2, DDAH1, DDIAS, DENND1A, DMD, DNAJA3, DSN1, DTWD2, ELOVL6, ELP1, EMC7, ERAP1, ETF1, ETFBKMT, ETV6, EXOC3L1, FAM107B, FAM24B, FAT3, FBXO16, FBXO8, GADD45A, GATA6, GCNT3, GFM2, GLMN, GMDS, GOLGA3, GRAMD1C, GTF2B, GTF3C4, H4C15, HARS2, HDAC9, HEXB, HPS5, HSD17B6, HTATIP2, IFI16, INIP, INTS10, KIAA0586, LAMP3, LOX, LSG1, LURAP1L, LYRM7, MAP1B, MAP2, MAPDA, MAPK6, MAPK9, MBD1, MBD4, MCCC1, MICOS13, MMAA, MPC1, NAT1, NELL2, NEU1, NOVA1, NPC1, NPM3, NSUN6, OR5A1, P3H2, PAM, PDE8A, PDLIM2, PELO, PIGA, PIGK, PINX1, PITHD1, PKP2, PLGRKT, PMS2, POLR3B, POLR3G, PPFIBP1, PPP2CA, PRIM1, PRR16, PRSS12, PTPRR, RARS1, RCAN1, RCAN2, RDH10, RGL1, RIOK2, RIPK2, RNASEH1, RND3, ROR1, RTKN2, RXYLT1, SAMD12, SAMD4A, SAR1B, SCAPER, SCML2, SDF2, SEPSECS, SERPINI1, SH3BP5, SIRT5, SLC12A2, SLC25A42, SLC25A46, SLC31A1, SLF1, SLIT3, SNAPC5, SNCA, SORBS2, SOX17, SPP1, SRXN1, SSH1, SSX2IP, STOM, STRIP1, STX11, STXBP5, SYS1, TAP1, TBC1D23, TBPL1, TBX15, TDO2, TEFM, TFPI2, THAP10, TINAGL1, TIPARP, TJP2, TLE3, TLX1, TMED5, TMEM158, TMEM209, TMEM38B, TMPRSS15, TMTC1, TNFRSF21, TTC1, TUBGCP5, TXNRD1, UAP1, UGT1A3, ULBP2, VLDLR, VMA12, VMP1, WDR70, XTBD1, YRDC, ZBTB21, ZNF248, ZNF654, ZNHIT6, ZXDC

Column: 13048_2022_986_MOESM1_ESM.xlsx-down_bind-ID
Caption: “GEOquery”. The study characteristics and sizes of the selected datasets are described in Table **1**  Additional file 1: Supplementary Table 1. DEGs_of_4_datasets
Genes (208): ACBD4, ADAP1, AGA, AIG1, ALDH2, ALKBH7, ANXA2R, AP1M1, APBB1, APRT, ARHGAP23, ARHGAP45, ASMTL, ATP5F1D, AVEN, BACC1, BCAT2, BCL7C, BMP1, C16orf86, C1QL1, CA12, CAPG, CAPS, CARHSP1, CAV2, CAVIN3, CC2D2B, CCDC15, CD99, CDKN1C, CENPB, CERS4, CES2, CFD, CHCHD5, CHD3, CHKB, CHST2, CLEC11A, CLMB, COL4A1, COL4A2, COL5A1, COL6A2, CTSH, CYBA, CYP27C1, DCLK2, DHRSX, DMTN, DNAAF3, DNAJC4, DNPH1, DTX4, ECHDC3, EEF1AKMT1, EGFL7, EGR1, EMC10, ETHE1, FAAP20, FAM20C, FARP1, FBLIM1, FBLN1, FBLN2, FGFR3, FKBP2, FNDC5, FOLR1, FOXA2, FSCN1, FSTL3, FUZ, G0S2, GABBR1, GALK1, GPC1, GRB7, GSTT1, HDAC11, HFE, HOXB5, HOXB7, HRH1, HSD17B1, HSPB1, IER5L, IFITM2, IL18, IMPA2, JUNB, KCNMB4, KCTD15, KIF12, KMT5B, LHPP, LLGL2, LRRC75A, LY6E, MAL, MALL, MAP3K6, MAPK3, MAST1, MED25, METRN, METRNL, MFSD6, MISP, MMP1, MRC2, MRPL54, MT4, MUC1, MYH10, MYO1C, NAB1, NAT14, NME4, NUDT14, NUDT8, OCEL1, OSBPL5, OTUD7B, PALM, PAQR5, PC, PEMT, PGAP3, PIMREG, PITPNM3, PLCG2, PLCXD1, PLOD1, PLXND1, PNMT, POLD4, POLM, POLR1A, PROC, PROS1, PTDSS2, PTPRG, PTPRS, PXMP4, RAB15, RARRES2, RASSF7, RFLNB, RHPN2, RIPK4, RNASET2, ROGDI, RRAD, RRAS, RTKN, S1PR3, SCN1B, SCRN2, SDC1, SDHC, SEMA3F, SH3BGRL3, SHKBP1, SHROOM2, SIRPA, SIX5, SKAP2, SLC39A4, SLC46A3, SLC4A11, SLC52A3, SMC1A, SPACA6, SPTBN2, SRRM3, SRSF12, ST6GALNAC4, STARD3, SULT1C2, SYN2, TCAP, TEAD3, TKFC, TLCD5, TMEM121, TMT1B, TNNT1, TPM2, TRIM31, TRMT2B, TSPAN9, UBE2S, UFC1, UNC13D, VAMP8, VCAN, VSTM1, WTIP, WWOX, ZFAT, ZNF362, ZNF444, ZNF480, ZNF653, ZNF706

Column: 13048_2022_986_MOESM1_ESM.xlsx-up_GSE26465-Unnamed_0
Caption: “GEOquery”. The study characteristics and sizes of the selected datasets are described in Table **1**  Additional file 1: Supplementary Table 1. DEGs_of_4_datasets
Genes (444): A1CF, AARS1, ABCB1, ABCB4, ABCE1, ABI1, ACADM, ACADVL, ACTL6A, ACTR3B, ADAT1, ADGRL2, ADH1A, ADH1C, AFP, AGA, AGMAT, AGRN, ALB, ALDH5A1, AMBN, AMBP, AMN1, ANK3, ANKRD46, APEX1, APIP, APOA1, APRT, ARL14, ASCC3, ASPH, ATP5IF1, AUTS2, B2M, B3GALT6, BCKDHB, BCOR, BICRAL, BLVRA, BRD7, BRIX1, BRMS1L, BTBD3, BZW2, C6, C7, CAD, CAMK2G, CAPZA1, CCDC24, CD2AP, CD3G, CD96, CDC50A, CDH17, CDK14, CDR2L, CEP76, CES2, CFTR, CHORDC1, CKLF, CKMT1A, CLEC2D, CLNS1A, CNKSR3, CNTN1, COL6A1, COPS4, COPS5, CPS1, CROT, CRYZ, CSAG1, CSAG3, CTAG1B, CTAG2, CTSC, CUTC, CYBA, CYP4V2, CYRIB, DCAF13, DCP2, DDAH2, DDC, DNALI1, DOK4, DPP4, DPY19L4, E2F4, EARS2, ECH1, EDNRA, EEF1D, EHD1, EIF2A, EIF2B3, EIF2S3, EIF3H, EIF3M, ELOC, ELOVL4, ENO3, ENPP4, ENTPD5, ENY2, EPB41L2, EPB41L5, EPHB4, F2R, FABP6, FASTKD3, FBXO31, FIZ1, FSCN1, FZD5, FZD6, GAGE6, GAGE7, GAL3ST1, GALNT11, GALNT4, GALR2, GAS2, GAS2L3, GC, GCA, GEMIN4, GFOD2, GFUS, GGH, GNG12, GOLPH3L, GPAT4, GPC2, GPR180, GPX2, GRWD1, GTSF1, GULP1, HBQ1, HDAC2, HDHD5, HEATR1, HERC5, HIBADH, HLTF, HNRNPR, HOXA10, HOXC13, HSD17B10, HSD17B4, HSDL2, HSPA4, IARS2, ICA1, IGSF9, IL1R2, IL1RAP, ILF2, IMPA1, ING3, INTS3, INTS8, IQCK, ISG15, ISG20L2, ISOC1, ISYNA1, ITFG1, JAM3, KARS1, KBTBD7, KCNK1, KCTD15, KLHL7, KPNA1, LACTB2, LDHB, LEFTY1, LGMN, LIPA, LMO4, LRRC14, LTV1, LUM, LXN, LYPLAL1, LYRM4, MAGEA12, MAGEA2, MAGEA2B, MAGEA3, MAGEA6, MAGEA8, MAGEC2, MAGOH, MAOA, MAP3K7, MAP7D2, MBTPS1, MCCC1, METAP1, METTL3, METTL4, MGST1, MICU1, MIX23, MLF2, MLLT11, MMP1, MMP10, MMP15, MPDZ, MPHOSPH10, MPPE1, MRPL38, MRPL42, MRPL47, MRPS21, MRPS27, MTA2, MTARC1, MTERF3, MTFR1, MTTP, MYLIP, MYOM1, MZF1, NDN, NDUFV2, NFIA, NFRKB, NMU, NPFFR2, NQO2, NRDC, NSUN5, NT5DC2, NTS, NUDC, NUDT21, NUP153, NUP42, NUTF2, OSBPL1A, OSGEP, OTC, P3H1, PAQR3, PAQR5, PARD6A, PARL, PARM1, PARN, PDCD2L, PEPD, PEX2, PEX7, PFN2, PHF13, PHGDH, PIGK, PJA2, PKD2, PKP4, PLAAT1, PLAC1, PLXDC2, PM20D2, PNN, POFUT2, POGLUT1, POLB, POLR1C, POLR1H, POT1, PPAT, PPP1R16A, PPRC1, PRDX3, PRDX6, PRKCA, PRL, PRMT1, PRR14, PRTFDC1, PSMA3, PSMA4, PSMA5, PSMB4, PSMD10, PSMD7, PTBP2, PTCD1, PTDSS1, PYCR2, PYGO2, QDPR, RAB15, RAB25, RAB38, RAB3IP, RARRES2, RBM15, REG4, RERG, RFX5, RGS5, RIDA, RIOX2, RIPK2, RPL10A, RPL26, RPL7, RPL8, RPP40, RPS20, RPS27L, RRM2B, RRP15, RYR2, SAR1A, SCAMP3, SCCPDH, SCGN, SCOC, SCPEP1, SCRG1, SDHAF3, SEC22B, SEC23A, SEH1L, SERF1B, SERPINE2, SFPQ, SH3BGRL, SHARPIN, SIDT2, SKAP2, SLAIN1, SLC25A15, SLC25A22, SLC25A37, SLC27A5, SLC35A1, SLC4A4, SLFN11, SMC3, SMYD3, SNCA, SNRNP40, SNRPC, SNX16, SOSTDC1, SOX9, SPESP1, SSR2, SSTR1, ST3GAL3, STARD3NL, STK31, TACC2, TAF2, TAF9, TAGLN2, TANC1, TATDN1, TBC1D19, TBC1D7, TENT4A, TERF2, TERF2IP, TFAM, TFCP2, TFF2, THAP7, THNSL1, THOC1, TJP2, TMEM171, TMEM39B, TMEM47, TMTC2, TOP1MT, TPD52L1, TPK1, TRAP1, TRAPPC4, TRIM28, TRIM32, TRIT1, TRMT112, TSEN2, TSPAN12, TSPAN13, TSPAN8, TSPYL5, TTC5, TTYH1, TUBGCP2, TUFM, TXNDC12, TYW2, TYW3, UBA6, UBE2O, UBE2V2, UBE4B, UGT8, UPK1B, UQCRB, USP13, USPL1, UTP4, VAMP3, VAMP7, VAV2, VBP1, VDAC3, VSIG1, WASHC5, WDR12, WDR59, WDR6, WDR75, WFS1, WWP1, XPO5, YES1, YME1L1, YTHDF3, YWHAZ, ZNF239, ZNF30, ZNF324, ZNF444, ZNF581, ZNF618, ZNF696, ZSCAN32, ZSCAN5A

Column: 13048_2022_986_MOESM1_ESM.xlsx-down_GSE26465-Unnamed_0
Caption: “GEOquery”. The study characteristics and sizes of the selected datasets are described in Table **1**  Additional file 1: Supplementary Table 1. DEGs_of_4_datasets
Genes (425): A2M, ABCB10, ABCC4, ABHD6, ACTN1, ADA, ADAP2, ADM, AEBP1, AFAP1, AGPAT2, AGPAT3, AGTPBP1, AIM2, AK1, AK3, AKR1C3, ALDH4A1, ALKBH5, ALOX5, ALOX5AP, ANG, ANGPT2, ANKRD1, ANKRD13A, ANKRD16, ANKRD55, APOB, ARAP3, ARHGAP27, ARHGAP6, ARHGEF18, ARID3A, ARSL, ASCC2, ATP5F1B, ATP5F1C, ATP5PO, ATPAF2, AVEN, B4GALT1, BACE2, BASP1, BCKDHA, BHLHE40, BIK, BIN1, BMF, BMP4, C5, C8A, CA4, CACNG6, CALM2, CASZ1, CCDC106, CCDC69, CCL26, CCND3, CD300A, CD44, CDC42EP3, CDH11, CDH26, CEACAM5, CFLAR, CFP, CHFR, CHPF, CHRM5, CHSY1, CITED2, CITED4, CLCA1, CLDN18, CLTB, CLTC, CLYBL, CMTM8, CNTNAP2, COBLL1, COIL, COPS3, COPS7A, COX5A, CP, CPD, CPQ, CRAT, CSF2RA, CSNK2A1, CSRP1, CST3, CTSB, CTSL, CUEDC1, CYP1B1, CYP27A1, CYTH1, DARS1, DDIT4L, DDX17, DHRS7B, DHRS9, DLL1, DMKN, DNAJA4, DSP, DUSP10, DYNLL2, DYRK1B, ECHDC2, EFNA1, EFNB1, EFNB2, EHF, EIF4A2, ELF1, ELP3, EMP1, ENPP1, EPAS1, EPHB6, EPN2, ERMP1, ERO1B, ETS1, EVI5L, F2, FAM107B, FAM89A, FARP1, FBXO21, FCER1G, FEZ1, FEZ2, FGB, FGL1, FKBP11, FLII, FOLR3, FOXA2, FOXD1, FRG1, FUT2, FZD4, GABBR1, GAD1, GALNT1, GATM, GBGT1, GBP2, GLRX5, GNA11, GPR137B, GRAMD1A, GRAMD2B, H1-2, H2BC12, H2BC21, H2BC5, H4C14, H4C8, HEBP2, HES1, HEY1, HHLA2, HK1, HLA-B, HS6ST2, HSD17B14, HSD17B2, IFI16, IFITM1, IFNAR1, IGDCC3, IGF2, IGF2BP2, INTS2, ISX, ITGA3, ITGB7, ITIH2, ITPRIP, JAML, KANK4, KDM3A, KEL, KHDRBS3, KIR2DL3, KIR2DL4, KLF13, KLF5, KLF6, KRAS, KRTDAP, L1TD1, LARP4B, LCP1, LDHA, LHX1, LIPC, LITAF, LLGL1, LRIG1, LRRC23, LSR, MACROH2A2, MAF, MALT1, MAP2K4, MAP4K3, MAPKAPK3, MARCKS, MATN2, MATN3, MBP, MED15, MFGE8, MMD, MORC4, MPRIP, MRPL41, MSI2, MSMB, MSRB2, MVB12A, MX1, MYO10, NABP1, NACC2, NAGLU, NCOA3, NCOR2, NDE1, NDUFS7, NEK6, NFIL3, NID1, NINJ2, NKD2, NME4, NNMT, NOTCH1, NOXO1, NPEPL1, NR1H4, NRP1, NRP2, NTF3, NUAK1, OPTN, OS9, OSBPL10, OSBPL8, OVCA2, P2RX4, PACSIN2, PARP4, PBX3, PCM1, PCSK1N, PDGFC, PDGFRA, PECAM1, PEX26, PFKP, PIAS4, PITRM1, PKIB, PLAAT3, PLAC8, PLAUR, PLCG2, PLEKHA5, PLEKHF1, PLEKHF2, PLEKHG3, PNKD, PNMA3, PPARGC1A, PPM1D, PPP1R3B, PPP3CC, PRKCD, PRNP, PROX1, PRPF18, PRSS1, PRSS16, PRSS2, PRSS3, PSMF1, PTDSS2, PYCARD, RAB11FIP5, RAB1A, RAB22A, RAB31, RAB9A, RAC2, RAD23B, RAMP1, RASIP1, RASSF7, RBM17, RBP1, RBPMS2, RENBP, RFLNA, RFTN1, RGL1, RGS4, RHOBTB3, RHOU, RNF144A, RNF149, RNF34, RRAGD, RUNX1, RXRA, S100A11, S100A6, SAP30L, SASH1, SAT1, SBF1, SCAP, SCARA5, SCG5, SCNN1A, SCO1, SERPINB6, SERPIND1, SERPING1, SHROOM2, SIAH2, SLC1A1, SLC27A2, SLC2A1, SLC2A6, SLC35A5, SLC38A5, SLC7A4, SLC8B1, SLCO3A1, SLPI, SMPD1, SMPDL3A, SNAP25, SNTB1, SORCS2, SORL1, SOS1, SOWAHC, SOX21, SPG11, SPOCK2, ST3GAL1, ST3GAL5, ST3GAL6, STAT2, STAT3, STK26, STX8, SULF2, SWAP70, TACC1, TCEA2, TCF7L1, TESC, TFAP2A, TFPI, TGFB2, TGFBI, THOC7, TLE1, TLK2, TMBIM1, TMBIM4, TMEM100, TMEM127, TMEM135, TMEM158, TMEM163, TMEM178A, TMEM41A, TMEM45B, TMEM51, TMEM54, TMEM87A, TMEM92, TMOD1, TP53INP2, TRAPPC6A, TRIB2, TRIM13, TRPV4, TRPV6, TSC22D3, TSC22D4, TTC19, TTLL12, TUBD1, TWF2, UBASH3B, UBE2F, UGT1A6, VEGFB, VEZF1, VMA22, VMP1, VPS37C, VSIG2, WDR72, WSB1, YWHAB, ZDHHC11, ZFP90, ZNF160, ZNF415, ZNF532, ZNF585A, ZNF653, ZSCAN31
